Paper: PMC7847233
Source: Rummagene, which extracts columns of genes from supplementary tables. Genes are given as human symbols even where the study used another organism, and not in the table's order.

Column: 253_2020_Article_11050.nxml--Unnamed_0
Caption: were achieved over 5 days despite a reduction of the actual growth rate from 0.0**3**  Comparison of MDCK cell–based IAV production for batch cultivations in STR and ATF-based perfusion cultivations in STRBatchATF1ATF2ATF3ATF4ATF5
Genes (5): ATF2, ATF3, ATF4, ATF5, ATF1
